Paper: PMC3734239 (part 1 of 2)
Gene lists read by software from the paper's tables and supplementary files (Rummagene). Names were converted to human gene symbols, whatever the organism studied; row order is not kept.

Column: pone.0070498.s011.xlsx-S2-GBM_modules-Modue_Representative_Genes; pone.0070498.s011.xlsx-S2-GBM_modules-Module_Genes
Caption: of number of genes is 57. All genes in the modules are listed in **Table S2**  List of identified modules for GBM. (XLSX)  Click here for additional data file
Genes (22): NCBP1, TP53, PRKACA, HDAC1, SNRPD3, RPS13, SNRPE, TYK2, MAD2L1, SMAD4, POLR2E, XPO1, BUB1B, SNRPB, EGFR, MAPRE1, JAK2, SMC1A, SNRPG, CDK2, CDC20, MAGOH

Column: pone.0070498.s011.xlsx-S2-GBM_modules-Unnamed_4
Caption: of number of genes is 57. All genes in the modules are listed in **Table S2**  List of identified modules for GBM. (XLSX)  Click here for additional data file
Genes (20): GADD45B, ACTA1, CCNA2, AHCTF1, ANAPC10, NUP155, EIF2S1, ERG28, CLNS1A, CALM1, EGFR, CLASP2, EIF4A3, APC, GEMIN7, ATF3, BRCA1, SNRNP200, CAMK2G, ABCA1

Column: pone.0070498.s011.xlsx-S2-GBM_modules-Unnamed_5
Caption: of number of genes is 57. All genes in the modules are listed in **Table S2**  List of identified modules for GBM. (XLSX)  Click here for additional data file
Genes (21): ANAPC10, CAV1, FOS, MAPK6, ANAPC11, EIF3B, BRCA1, EGFR, ACTR1A, CLNS1A, NUP205, MCM6, NUP155, GEMIN6, BUB1B, CCDC85B, CDC16, LSM5, IL12RB1, MCM2, APEX1

Column: pone.0070498.s011.xlsx-S2-GBM_modules-Unnamed_6
Caption: of number of genes is 57. All genes in the modules are listed in **Table S2**  List of identified modules for GBM. (XLSX)  Click here for additional data file
Genes (20): ASPM, NUP93, EIF3D, GRK2, CDC20, ITGB1, CBLC, BTRC, ECT2, GEMIN7, NUP37, CLP1, PTBP1, MCM7, COIL, HIF1A, NUP43, BARD1, MCM3, NFKB1

Column: pone.0070498.s011.xlsx-S2-GBM_modules-Unnamed_7
Caption: of number of genes is 57. All genes in the modules are listed in **Table S2**  List of identified modules for GBM. (XLSX)  Click here for additional data file
Genes (20): CAMK2A, AURKB, MAPK1, BDNF, WDR77, EIF3G, AURKA, AKAP5, LYN, CENPC, NUP42, POLA1, CSTF1, PAFAH1B1, NUP54, MAPRE1, NUP50, CSK, GEMIN6, MCM6

Column: pone.0070498.s011.xlsx-S2-GBM_modules-Unnamed_8
Caption: of number of genes is 57. All genes in the modules are listed in **Table S2**  List of identified modules for GBM. (XLSX)  Click here for additional data file
Genes (20): RFC1, AURKB, CTNND1, PTBP1, GEMIN7, CAMK2B, NFKB1, RELA, BRCA1, APC, MCM7, EIF4E, CSTF3, CCNB2, SNRPF, RAE1, NUP54, RB1, CENPU, CENPQ

Column: pone.0070498.s011.xlsx-S2-GBM_modules-Unnamed_9
Caption: of number of genes is 57. All genes in the modules are listed in **Table S2**  List of identified modules for GBM. (XLSX)  Click here for additional data file
Genes (19): BIRC5, CAMK2G, NCBP2, DDX23, RPL19, CEP57, NUP62, SPC24, BRCA2, TGS1, RELA, ATP2B1, EDNRA, CENPA, RAF1, STAG1, NUP37, POLE2, LSM5

Column: pone.0070498.s011.xlsx-S2-GBM_modules-Unnamed_10
Caption: of number of genes is 57. All genes in the modules are listed in **Table S2**  List of identified modules for GBM. (XLSX)  Click here for additional data file
Genes (18): NUP88, SMAD4, NUP160, PRC1, CENPF, RPL30, NUP85, BTBD2, CBFB, BUB1B, TOP2A, EPS8, SHC1, CSNK1D, EEF1A1, BRAF, YBX1, NUP62

Column: pone.0070498.s011.xlsx-S2-GBM_modules-Unnamed_11
Caption: of number of genes is 57. All genes in the modules are listed in **Table S2**  List of identified modules for GBM. (XLSX)  Click here for additional data file
Genes (16): TGIF1, NUP88, ERBB4, STAT3, ECT2, NUP85, CCNA2, CDC42, TP53, ELL, TGS1, CDKN1A, NUP93, CAD, RPLP1, DCTN1

Column: pone.0070498.s011.xlsx-S2-GBM_modules-Unnamed_12
Caption: of number of genes is 57. All genes in the modules are listed in **Table S2**  List of identified modules for GBM. (XLSX)  Click here for additional data file
Genes (13): CDKN2B, DYNC1H1, ERCC5, TP53, CDK2, NUP88, CALM1, TNFRSF1A, FAS, FANCI, NUP93, RPS15A, CCNB1

Column: pone.0070498.s011.xlsx-S2-GBM_modules-Unnamed_13
Caption: of number of genes is 57. All genes in the modules are listed in **Table S2**  List of identified modules for GBM. (XLSX)  Click here for additional data file
Genes (12): MAPKAPK2, CHEK1, CDK5, KIF11, NUP42, KNTC1, PAFAH1B1, FOS, GTF2A1, UBA52, CCNB2, CDKN1A

Column: pone.0070498.s011.xlsx-S2-GBM_modules-Unnamed_14
Caption: of number of genes is 57. All genes in the modules are listed in **Table S2**  List of identified modules for GBM. (XLSX)  Click here for additional data file
Genes (11): PCNA, PRKACA, CPAP, RPS14, COL1A2, MAD1L1, KIF2C, GTF2A2, CDC16, HDAC1, CHEK1

Column: pone.0070498.s011.xlsx-S2-GBM_modules-Unnamed_15
Caption: of number of genes is 57. All genes in the modules are listed in **Table S2**  List of identified modules for GBM. (XLSX)  Click here for additional data file
Genes (11): GTF3A, CENPA, SPC24, CEP57, MAD2L1, RPS10, CSNK1A1, EIF2AK4, PTBP1, KNTC1, ICAM1

Column: pone.0070498.s011.xlsx-S2-GBM_modules-Unnamed_16
Caption: of number of genes is 57. All genes in the modules are listed in **Table S2**  List of identified modules for GBM. (XLSX)  Click here for additional data file
Genes (11): MIS12, RAE1, CSNK1D, CENPC, CSK, VIM, MAD2L1, ENG, GTF3C3, EIF4A2, IFNG

Column: pone.0070498.s011.xlsx-S2-GBM_modules-Unnamed_17
Caption: of number of genes is 57. All genes in the modules are listed in **Table S2**  List of identified modules for GBM. (XLSX)  Click here for additional data file
Genes (11): ERBIN, RPL27, STXBP3, XPO1, NUP107, INPPL1, CENPM, CSNK1A1, MIS12, CSNK2A1, HNRNPA2B1

Column: pone.0070498.s011.xlsx-S2-GBM_modules-Unnamed_18
Caption: of number of genes is 57. All genes in the modules are listed in **Table S2**  List of identified modules for GBM. (XLSX)  Click here for additional data file
Genes (10): PRC1, HNRNPC, DAXX, CLASP2, JAK2, RPL5, TGS1, NUP160, CSNK1D, ESR2

Column: pone.0070498.s011.xlsx-S2-GBM_modules-Unnamed_19
Caption: of number of genes is 57. All genes in the modules are listed in **Table S2**  List of identified modules for GBM. (XLSX)  Click here for additional data file
Genes (9): FBXO34, DDX5, HNRNPF, PPP2R1A, DYNC1H1, UBE2C, RPS19, DLGAP5, LYN

Column: pone.0070498.s011.xlsx-S2-GBM_modules-Unnamed_20
Caption: of number of genes is 57. All genes in the modules are listed in **Table S2**  List of identified modules for GBM. (XLSX)  Click here for additional data file
Genes (9): ILF3, EGFR, RPS2, FBXO5, FN1, DVL2, XPO1, PRKACA, MAX

Column: pone.0070498.s011.xlsx-S2-GBM_modules-Unnamed_21
Caption: of number of genes is 57. All genes in the modules are listed in **Table S2**  List of identified modules for GBM. (XLSX)  Click here for additional data file
Genes (9): RANGAP1, ZWINT, HABP4, GYS1, KIF2C, EEF1G, MET, JUND, FOS

Column: pone.0070498.s011.xlsx-S2-GBM_modules-Unnamed_22
Caption: of number of genes is 57. All genes in the modules are listed in **Table S2**  List of identified modules for GBM. (XLSX)  Click here for additional data file
Genes (8): FOXO4, MYC, HMGN1, MAPRE1, RPL13, FOXM1, LSM2, HDAC1

Column: pone.0070498.s011.xlsx-S2-GBM_modules-Unnamed_23
Caption: of number of genes is 57. All genes in the modules are listed in **Table S2**  List of identified modules for GBM. (XLSX)  Click here for additional data file
Genes (9): NCK1, MIS12, KIF20A, IQGAP1, HDAC3, HDAC1, RPLP0, LSM4, TUBG2

Column: pone.0070498.s011.xlsx-S2-GBM_modules-Unnamed_24
Caption: of number of genes is 57. All genes in the modules are listed in **Table S2**  List of identified modules for GBM. (XLSX)  Click here for additional data file
Genes (8): NDC80, EIF4E, PDCD6IP, ITGB1, RPS8, KIF23, MAGOH, HIF1A

Column: pone.0070498.s011.xlsx-S2-GBM_modules-Unnamed_25
Caption: of number of genes is 57. All genes in the modules are listed in **Table S2**  List of identified modules for GBM. (XLSX)  Click here for additional data file
Genes (9): HMGB1, MYC, NDEL1, IL5, NCAPD2, ITPKA, PIK3R2, RPS15, PMF1

Column: pone.0070498.s011.xlsx-S2-GBM_modules-Unnamed_26
Caption: of number of genes is 57. All genes in the modules are listed in **Table S2**  List of identified modules for GBM. (XLSX)  Click here for additional data file
Genes (8): NCBP1, PRKACA, NCAPG, RPS28, PAFAH1B1, JUND, ING1, ITPR1

Column: pone.0070498.s011.xlsx-S2-GBM_modules-Unnamed_27
Caption: of number of genes is 57. All genes in the modules are listed in **Table S2**  List of identified modules for GBM. (XLSX)  Click here for additional data file
Genes (8): PTK2B, MAPRE1, ACTR1A, RPS20, NCBP2, KPNA2, PSMF1, RACGAP1

Column: pone.0070498.s011.xlsx-S2-GBM_modules-Unnamed_28
Caption: of number of genes is 57. All genes in the modules are listed in **Table S2**  List of identified modules for GBM. (XLSX)  Click here for additional data file
Genes (9): PTTG1, AURKB, MAPK1, MBP, SNU13, LAMC1, PTPN2, RPS21, SMC2

Column: pone.0070498.s011.xlsx-S2-GBM_modules-Unnamed_29
Caption: of number of genes is 57. All genes in the modules are listed in **Table S2**  List of identified modules for GBM. (XLSX)  Click here for additional data file
Genes (9): EEF1A1, NFKB1, SPC24, MAPK1, MAPK3, BIRC5, PCBP2, RBBP4, SMC4

Column: pone.0070498.s011.xlsx-S2-GBM_modules-Unnamed_30
Caption: of number of genes is 57. All genes in the modules are listed in **Table S2**  List of identified modules for GBM. (XLSX)  Click here for additional data file
Genes (8): NUP85, KNL1, TPX2, MAPK9, SAP30, POLR1D, MAX, EIF3I

Column: pone.0070498.s011.xlsx-S2-GBM_modules-Unnamed_31
Caption: of number of genes is 57. All genes in the modules are listed in **Table S2**  List of identified modules for GBM. (XLSX)  Click here for additional data file
Genes (8): CDC42, POLR2D, MDM2, SHC1, PAFAH1B1, MEF2C, RPL36, UBE2C

Column: pone.0070498.s011.xlsx-S2-GBM_modules-Unnamed_32
Caption: of number of genes is 57. All genes in the modules are listed in **Table S2**  List of identified modules for GBM. (XLSX)  Click here for additional data file
Genes (8): RPL13A, MYC, CENPA, SHC3, PDPK1, MDM4, POLR2F, ZWINT

Column: pone.0070498.s011.xlsx-S2-GBM_modules-Unnamed_33
Caption: of number of genes is 57. All genes in the modules are listed in **Table S2**  List of identified modules for GBM. (XLSX)  Click here for additional data file
Genes (7): RPL18, POLR2G, NRAS, STAT3, NPM1, PPP1CA, CENPF

Column: pone.0070498.s011.xlsx-S2-GBM_modules-Unnamed_34
Caption: of number of genes is 57. All genes in the modules are listed in **Table S2**  List of identified modules for GBM. (XLSX)  Click here for additional data file
Genes (7): PPP2R1A, PBK, TNK2, CPAP, POLR2J, RPS16, NUP214

Column: pone.0070498.s011.xlsx-S2-GBM_modules-Unnamed_35
Caption: of number of genes is 57. All genes in the modules are listed in **Table S2**  List of identified modules for GBM. (XLSX)  Click here for additional data file
Genes (7): POLR3F, RPS5, PAK1, PHB1, PPP3R1, YWHAZ, CENPM

Column: pone.0070498.s011.xlsx-S2-GBM_modules-Unnamed_36
Caption: of number of genes is 57. All genes in the modules are listed in **Table S2**  List of identified modules for GBM. (XLSX)  Click here for additional data file
Genes (6): RAVER1, RPS9, PIN1, PRKAR2B, PBK, CLASP2

Column: pone.0070498.s011.xlsx-S2-GBM_modules-Unnamed_37
Caption: of number of genes is 57. All genes in the modules are listed in **Table S2**  List of identified modules for GBM. (XLSX)  Click here for additional data file
Genes (6): PTPN12, PRKAR1B, RPL18A, RPA1, POLA1, CSNK2A1

Column: pone.0070498.s011.xlsx-S2-GBM_modules-Unnamed_38
Caption: of number of genes is 57. All genes in the modules are listed in **Table S2**  List of identified modules for GBM. (XLSX)  Click here for additional data file
Genes (6): DNAI1, PTPN13, RPL8, PRKAR2A, SF3A2, PPP1CA

Column: pone.0070498.s011.xlsx-S2-GBM_modules-Unnamed_39
Caption: of number of genes is 57. All genes in the modules are listed in **Table S2**  List of identified modules for GBM. (XLSX)  Click here for additional data file
Genes (6): PXN, DYNLT1, SF3B4, PLAUR, PRPF40A, PTTG1

Column: pone.0070498.s011.xlsx-S2-GBM_modules-Unnamed_40
Caption: of number of genes is 57. All genes in the modules are listed in **Table S2**  List of identified modules for GBM. (XLSX)  Click here for additional data file
Genes (6): RAF1, HSPH1, SMC1A, RPL29, PSG9, RAD51

Column: pone.0070498.s011.xlsx-S2-GBM_modules-Unnamed_41
Caption: of number of genes is 57. All genes in the modules are listed in **Table S2**  List of identified modules for GBM. (XLSX)  Click here for additional data file
Genes (6): RAP1GAP, RRM2, SNAPC1, IQGAP1, EEF1D, RAB13

Column: pone.0070498.s011.xlsx-S2-GBM_modules-Unnamed_42
Caption: of number of genes is 57. All genes in the modules are listed in **Table S2**  List of identified modules for GBM. (XLSX)  Click here for additional data file
Genes (6): RASGRF1, SNRPA, SAT1, RAB3B, RPS25, KATNA1

Column: pone.0070498.s011.xlsx-S2-GBM_modules-Unnamed_43
Caption: of number of genes is 57. All genes in the modules are listed in **Table S2**  List of identified modules for GBM. (XLSX)  Click here for additional data file
Genes (6): SP3, RELA, RBBP4, CENPU, SNRPB, ACTB

Column: pone.0070498.s011.xlsx-S2-GBM_modules-Unnamed_44
Caption: of number of genes is 57. All genes in the modules are listed in **Table S2**  List of identified modules for GBM. (XLSX)  Click here for additional data file
Genes (6): RPS6KA5, NDC80, KIF1B, RHOJ, SNRPB2, TAF1A

Column: pone.0070498.s011.xlsx-S2-GBM_modules-Unnamed_45
Caption: of number of genes is 57. All genes in the modules are listed in **Table S2**  List of identified modules for GBM. (XLSX)  Click here for additional data file
Genes (6): MRPL42, RUNX2, SDC1, TEP1, SNRPD3, NDEL1

Column: pone.0070498.s011.xlsx-S2-GBM_modules-Unnamed_46
Caption: of number of genes is 57. All genes in the modules are listed in **Table S2**  List of identified modules for GBM. (XLSX)  Click here for additional data file
Genes (6): SAP18, TOP2A, SDCCAG8, SNRPE, PSG9, NUP37

Column: pone.0070498.s011.xlsx-S2-GBM_modules-Unnamed_47
Caption: of number of genes is 57. All genes in the modules are listed in **Table S2**  List of identified modules for GBM. (XLSX)  Click here for additional data file
Genes (6): TRAF6, SPTBN1, SNRPF, NUP43, SAP30, RPL21

Column: pone.0070498.s011.xlsx-S2-GBM_modules-Unnamed_48
Caption: of number of genes is 57. All genes in the modules are listed in **Table S2**  List of identified modules for GBM. (XLSX)  Click here for additional data file
Genes (6): UBE2A, NUP85, STMN2, RPL22, SNRPG, SMAD1

Column: pone.0070498.s011.xlsx-S2-GBM_modules-Unnamed_49
Caption: of number of genes is 57. All genes in the modules are listed in **Table S2**  List of identified modules for GBM. (XLSX)  Click here for additional data file
Genes (6): WRN, SMAD5, SYN1, RAC1, RPLP2, SSRP1

Column: pone.0070498.s011.xlsx-S2-GBM_modules-Unnamed_50
Caption: of number of genes is 57. All genes in the modules are listed in **Table S2**  List of identified modules for GBM. (XLSX)  Click here for additional data file
Genes (6): SMAD4, SPC24, TUBA4A, SUGP1, SMURF1, YWHAZ

Column: pone.0070498.s011.xlsx-S2-GBM_modules-Unnamed_51
Caption: of number of genes is 57. All genes in the modules are listed in **Table S2**  List of identified modules for GBM. (XLSX)  Click here for additional data file
Genes (5): TUBG2, TUBA4A, TCF3, SUPT16H, SSR1

Column: pone.0070498.s011.xlsx-S2-GBM_modules-Unnamed_53
Caption: of number of genes is 57. All genes in the modules are listed in **Table S2**  List of identified modules for GBM. (XLSX)  Click here for additional data file
Genes (5): TPT1, XPO1, TUBGCP3, TAF6, TFDP1

Column: pone.0070498.s012.xlsx-S3-OVC_modules-Module_Representative_Genes; pone.0070498.s012.xlsx-S3-OVC_modules-Module_Genes
Caption: genes is 57. All genes in the modules are listed in Table S2 and **Table S3**  List of identified modules for OVC. (XLSX)  Click here for additional data file
Genes (23): BUB3, POLR2L, U2AF1, TRAF2, BIRC5, SNRPD2, RPS19, FYN, AR, PLK1, POLR2H, CENPA, CBL, PRKACA, PTPN11, PIK3R1, POLR2K, BUB1B, NCBP2, JUN, CDK2, AKT1, CREBBP

Column: pone.0070498.s012.xlsx-S3-OVC_modules-Unnamed_4
Caption: genes is 57. All genes in the modules are listed in Table S2 and **Table S3**  List of identified modules for OVC. (XLSX)  Click here for additional data file
Genes (21): CAMK4, DDX20, ACTL6A, CDC7, ACTR1A, AKT1, TLE5, ABL1, CCNA2, ANAPC5, ANAPC11, AP2A1, EEF1D, BCL10, APLP2, ABLIM1, BCL3, ARNT, CDKN2A, MAP1B, CPSF1

Column: pone.0070498.s012.xlsx-S3-OVC_modules-Unnamed_5
Caption: genes is 57. All genes in the modules are listed in Table S2 and **Table S3**  List of identified modules for OVC. (XLSX)  Click here for additional data file
Genes (21): EIF4E, AXL, ACTB, ANAPC2, CDKN1A, CCNB2, AHCTF1, KIF20A, ANKRD2, CBL, CASP1, ADAM12, ZRANB2, ASS1, CRX, ACTN1, AP2A2, ATF3, EEF2, CHUK, GEMIN7

Column: pone.0070498.s012.xlsx-S3-OVC_modules-Unnamed_6
Caption: genes is 57. All genes in the modules are listed in Table S2 and **Table S3**  List of identified modules for OVC. (XLSX)  Click here for additional data file
Genes (20): FAS, HDAC2, E2F1, CD3D, AKAP5, MPIG6B, CARD11, CUL1, AKT1, CD2AP, NUP155, CCNE1, EIF2S1, ACTL6A, NUP153, DLGAP5, ANAPC7, RACGAP1, AR, ACTR1A

Column: pone.0070498.s012.xlsx-S3-OVC_modules-Unnamed_7
Caption: genes is 57. All genes in the modules are listed in Table S2 and **Table S3**  List of identified modules for OVC. (XLSX)  Click here for additional data file
Genes (21): TLE5, CDC37, ETS1, AP3B1, EIF3A, CREBBP, DBF4, CASP9, TPX2, NUP188, ANKRD2, PSMD13, ARNT, TK1, ADRB2, CAT, CD3E, AKAP9, MAP3K1, NUP214, CD3D

Column: pone.0070498.s012.xlsx-S3-OVC_modules-Unnamed_8
Caption: genes is 57. All genes in the modules are listed in Table S2 and **Table S3**  List of identified modules for OVC. (XLSX)  Click here for additional data file
Genes (20): FEN1, AR, AP4B1, ZWILCH, EPHA2, HIF1A, AXL, EIF3B, ALB, AKT1, AKAP5, TNF, NUP214, NUP37, CD3G, BAG6, CD3E, TPX2, CDC42, EDN1

Column: pone.0070498.s012.xlsx-S3-OVC_modules-Unnamed_9
Caption: genes is 57. All genes in the modules are listed in Table S2 and **Table S3**  List of identified modules for OVC. (XLSX)  Click here for additional data file
Genes (18): BCL2L1, BNIP1, FGR, CD3G, PAK2, CDKN1A, CDH5, FOXO1, HNF1A, ETS1, FGF2, NUP37, AMPH, AKAP9, ANKRD2, TRADD, ARNT, KIF1A

Column: pone.0070498.s012.xlsx-S3-OVC_modules-Unnamed_10
Caption: genes is 57. All genes in the modules are listed in Table S2 and **Table S3**  List of identified modules for OVC. (XLSX)  Click here for additional data file
Genes (19): PABPC1, PHAX, EGF, NPM1, NCOR2, ANAPC5, AKT1, ASPM, FYN, BUB1B, CALCOCO2, CD55, CBL, CHUK, HOXB1, HDAC2, ARPC3, AR, SMN2
